Gene lists read by software from the paper's tables and supplementary files (Rummagene). Names were converted to human gene symbols, whatever the organism studied; row order is not kept.

Genes (8): NOS1AP, LITAF, KCNJ2, SCN5A, KCNH2, PLN, LIG3, RNF207
Column: pgen.1002870.s008.docx-0-TABLE_S4_Associations_with_common_variants_at_nine_previously_reported_QT_loci_that_did_not_generalize_to_n_8_644_African_American_participants
Caption: SNP show a consistent magnitude and direction of effect when compared to published estimates (**Table S4**)  Associations with common variants at nine previously reported QT loci that did not generalize to n = 8,644 African American participants. (DOCX)  Click here for additional data file

Genes (5): NOS1AP, PLN, ATP1B1, KCNQ1, NDRG4
Column: pgen.1002870.s007.docx-0-TABLE_S3_Associations_with_common_variants_at_fifteen_previously_reported_QT_loci_across_eleven_chromosomes_in_n_8_644_African_American_participants
Caption: Asian ancestral populations reported 25 index SNPs (P≤5.0×10−8, Table 1; D' estimates provided in **Table S3**)  Associations with common variants at fifteen previously reported QT loci across eleven chromosomes in n = 8,644 African American participants. (DOCX)  Click here for additional data file

Paper: PMC3415454
